Paper: PMC4362302
Source: Rummagene, which extracts columns of genes from supplementary tables. Genes are given as human symbols even where the study used another organism, and not in the table's order.

Column: peerj-03-830-s006.xls-Sheet1-Upstream_regulator_analysis-Up-regulated_genes
Caption: observed differences in gene expression, we performed an upstream transcription regulator analysis using IPA (**Table S5**)  Upstream regulator analysis of the differentially expressed genes in musically experienced participants after listening to music  Click here for additional data file
Genes (20): PSEN1, HOXA9, PPARA, NFKBIA, NR3C2, APP, TNFSF10, IFNG, CD24, MYCN, PGR, ESR2, FOXO1, MAPT, IFNA2, ERBB2, MYC, FOS, TNF, NR3C1

Column: peerj-03-830-s003.xls-Sheet1-listeners_edu_classes_3-4_VS_controls
Caption: and 22 down-regulated. The differentially expressed genes from both the comparisons are listed in **Table S2**  List of differentially expressed genes in listening to music vs controls (based on sub-phenotype comparisons)  Click here for additional data file
Genes (37): ATP5MG, ATP5PF, INTS8, FKBP8, HEATR1, IFI6, KLF4, GZMH, NBPF9, LYST, APOBEC3A, SMNDC1, UBALD1, GOLGA8A, ELOVL5, NBPF10, MYC, NEDD9, DICER1, RTN4, SELENOF, GNPTG, SUMO2, SLC6A8, GZMA, SNCA, AKIRIN1, JMJD1C, ZNF83, NRGN, PABPC1, ABHD5, AKR1C3, CYRIB, HDAC4, TBC1D9, MYADM

Column: peerj-03-830-s003.xls-Sheet3-listeners_high_COMB_scores_VS_controls
Genes (92): IFI6, PPDPF, ATP11C, TMED7, HSPE1, SMARCA5, PYCARD, HEATR1, MAN2A1, APOBR, OSBPL8, RPL8, PPP1R12A, PPP2R3A, MFF, NBPF10, RAPGEF2, ADD3, PSMD13, FCGR3B, GRIPAP1, CD3E, SDHD, MS4A7, PPP2CB, S100A12, ZNF223, SPG11, DUSP6, LYST, GABARAPL2, SLC4A7, SUMO2, MBNL1, DICER1, SNCA, RGS2, TREM1, RALGAPA1, TFG, ATP5PF, ORC3, TLR1, FKBP14, CREBRF, MINDY1, STIP1, TBC1D9, FKBP1A, SPRYD3, SACM1L, MTPN, LRRFIP1, VAMP8, GP9, PTMA, FLI1, SYNJ1, UBE4A, NBPF9, ZNF91, MOB1A, ELOVL5, RPS9, RTN4, ZNF83, JKAMP, DSTN, ZNF483, WRNIP1, KLF4, NFXL1, USP8, JMJD1C, UBE2B, SELENOF, HNRNPU, PRKDC, HIGD1A, TNFRSF10B, DDX39B, KCTD6, CYRIB, HYKK, HLA-A, RBM47, SNX10, APOBEC3A, RNASEH2B, MYL12A, PABPC1, NPTN

Column: peerj-03-830-s005.docx-0-Gene
Caption: singing in songbirds, auditory cortical activation, absolute pitch, neuroprotection and neurogenesis (Tables 2 and **S4**)  Putative biological functions of the candidate genes involved in listening to music  Click here for additional data file
Genes (28): SLC6A8, FKBP8, APOBEC3A, NEDD9, RGS2, PPP1R12A, GRIPAP1, ZNF83, MYC, LRRFIP1, CYRIB, HDAC4, SNCA, S100A12, RAPGEF2, ZNF91, NPTN, RALGAPA1, SMNDC1, JMJD1C, TBC1D9, NRGN, SELENOF, UBE2B, KLF4, RTN4, ZNF483, DUSP6
